Gene lists read by software from the paper's tables and supplementary files (Rummagene). Names were converted to human gene symbols, whatever the organism studied; row order is not kept.

Genes (12): ALB, CREB1, EGFR, ESR1, IL1B, IL6, MMP9, MPO, SERPINE1, TGFB1, VCAM1, VEGFA
Column: Table1.DOCX-0-Gene
Caption: Click here for additional data file

Genes (6): EGFR, IL1B, IL6, MMP9, TGFB1, VEGFA
Column: fphar-13-743210.nxml--Gene; fphar-13-743210.nxml--Gene_targets
Caption: As discussed above, some drugs that we found (**Table 2**)  Comprehensive recommendation of promising drugs for the treatment of CTD-PAHIL6IL1BMMP9VEGFATGFB1EGFR

Paper: PMC8971927
